Paper: PMC6481923
Source: Rummagene, which extracts columns of genes from supplementary tables. Genes are given as human symbols even where the study used another organism, and not in the table's order.

Column: pbio.2006506.s009.xlsx-Table_S3_ChIP-seq_B3-Unnamed_1
Caption: ChIP-seq B-cell data used in the paper is enumerated and referenced in detail in **S3 Table**  ChIP-seq data sets selected for the B3 TWM analysis.Mapping, filtering, and peak columns describe the methodology used in each case, dependent on the quality of reads and availability of background samples. Cell column denotes the cell type analyzed. ChIP-seq; TWM, transition weight matrix.(XLSX)  Click here for additional data file
Genes (7): EBF1, FOXO1, IRF4, PAX5, SPI1, TCF3, TF
